Paper: PMC4162962 (part 6 of 6)
Gene lists read by software from the paper's tables and supplementary files (Rummagene). Names were converted to human gene symbols, whatever the organism studied; row order is not kept.

Column: 12864_2014_6433_MOESM4_ESM.xls-Down-regulated-Unnamed_1
Genes (821): ABCG5 ABHD10 ABL1 ABLIM1 ABRAXAS2 ACADS ACADSB ACCSL ADAM19 ADAMTS18 ADCY3 ADD3 AFAP1L2 AFG2A AGK AGMAT AKAP11 AKIP1 AKT1S1 ALG13 AMFR AMPD3 ANGEL2 ANKRD17 ANKRD46 ANKS1B ANO4 ANO5 ANP32A AP1AR APH1B APOB ARF4 ARFGEF3 ARHGAP29 ARHGEF28 ARID4A ARL13A ARL15 ARL6 ARMC2 ASAP1 ASH2L ASPHD1 ASPM ASRGL1 ASTL ATF6 ATOH7 ATP10D ATP1B1 ATXN7L1 AUTS2 BCCIP BEND4 BICC1 BMP6 BMPR1A BMPR1B BOC BPGM BRCA2 BRD3 BTBD10 BTBD9 BTG4 CACHD1 CAMK2D CAMKK2 CAMTA1 CAPRIN2 CARMIL1 CBFB CBLB CBLL1 CCDC146 CCDC18 CCDC34 CCDC50 CCDC66 CCDC88A CCL25 CCNH CCNL2 CCNQ CCNYL1 CCSER2 CD99L2 CDC25B CDC6 CDH23 CDH3 CDK17 CDK2AP2 CDKAL1 CDO1 CECR2 CENPF CENPH CENPU CEP120 CEP170 CEP55 CEP57L1 CEP85L CERS2 CETN3 CFAP44 CFAP97 CGGBP1 CHL1 CHPT1 CHRNA5 CHSY1 CIP2A CKS1B CLDND1 CLGN CLIC4 CMIP CMYA5 CNEP1R1 CNNM2 CNOT6L CNTNAP2 COBLL1 COG6 COLEC12 COPG2 COQ6 CPAP CPEB1 CPEB4 CPNE2 CPOX CRLS1 CSF1R CSGALNACT2 CSNK1G3 CSPP1 CSRP2 CTH CUTA CYB561D1 CYB5A CYBRD1 CYP27B1 CYTH1 DAAM1 DAB1 DAZL DBX1 DCAF1 DCAF12 DCLK2 DCLRE1A DCLRE1C DCUN1D5 DDX25 DEK DENND1B DENND3 DERL1 DIAPH2 DICER1 DLX6 DMAC2L DMXL2 DNAH11 DNAI7 DNAJC16 DNAJC6 DNMT1 DOCK1 DPH6 DPP8 DRC7 DROSHA DSCAML1 DTNB DYNC1I2 DYNC1LI1 DYNLL2 DYRK1A EBF1 ECHDC2 EIF3A EIF3M EIF4E1B EIF5B ELAC2 ELF1 ELK3 ELK4 ELL ELL3 ELOVL4 ENPP1 ENTPD5 ENTR1 EPB41L2 EPB41L4B EPB41L5 EPS8 EPSTI1 ERCC3 ESCO2 ESD ESRRG EXOSC8 EXT1 EXT2 EXTL2 EYA1 EZR FAM107B FAM110B FAM111B FAM117B FAM13C FAM149A FAM149B1 FAM161A FAM163A FAM169A FAM81B FANCL FANK1 FBN1 FBXL4 FBXL5 FBXO21 FBXO30 FBXO34 FBXO43 FBXW11 FBXW7 FER FGR FHL2 FKBP5 FKBP6 FKBP9 FNBP1L FNDC3B FOXJ3 FOXO1 FOXO3 FRY FRZB FSD1L G3BP2 GALK2 GALNT13 GARRE1 GCC1 GCLC GDF3 GDF9 GET4 GFI1 GFPT1 GJA4 GJC1 GLIS3 GLRA1 GLUL GMPR2 GMPS GNAI1 GNB5 GNG12 GNPDA2 GNS GOLGA7 GOLT1B GOPC GPAA1 GPATCH2 GPC4 GPM6B GPR137B GPR160 GREB1L GRHPR GRIP1 GRM8 GSR GTF2A1 GTF2A1L GTF2F2 GTSF1 H1-8 HACD4 HAS2 HAUS6 HBEGF HBP1 HEATR1 HEATR5B HELQ HERC3 HERPUD2 HEY1 HEY2 HIF1A HMBOX1 HMGCS1 HMGN1 HMGXB4 HOMEZ HOOK3 HSD17B4 HSP90B1 HYCC2 IFT38 IFT74 IGF1R IGF2BP3 ILDR1 ING3 INPP1 INSC INSIG1 INSIG2 IRAG2 IRF6 IRF8 ITGA2 ITSN2 KALRN KAT6A KAT6B KATNAL1 KCNA5 KCTD3 KCTD9 KDM4C KIF18A KIF20B KIF23 KIF3A KIF3C KIT KLHL25 KLHL36 KLHL8 KMT2E KNG1 KRAS LACC1 LCA5 LCMT2 LDAF1 LDHA LEF1 LEO1 LHFPL3 LHX8 LIN7C LMBRD1 LMBRD2 LNPEP LNX1 LNX2 LRCH3 LRIG3 LRP2BP LRP6 LRRC8B LRRC8C LRRC8E LSM11 LTBP1 LYPD1 LYSMD4 MAEL MAGI2 MAL2 MAPK4 MAPRE2 MASTL MAT2B MCF2 MCU MDM2 ME1 ME2 MED1 MELK MEST METAP1D MFN2 MGAT4A MICAL2 MKRN2 MLF1 MMAA MNS1 MOGAT1 MOSPD2 MPHOSPH9 MPP7 MRPS18C MS4A1 MSI1 MSX1 MTAP MTF2 MTHFD1 MTHFD2 MTMR3 MYF5 MYH15 MYLIP MYO1B MYO5B MYOC NAA20 NAA30 NAA35 NADK2 NAV3 NBR1 NCBP1 NCK1 NCOA3 NDUFAF1 NEBL NEDD1 NEDD4L NEIL2 NEIL3 NELFCD NEMF NEMP1 NETO2 NFXL1 NGLY1 NHLRC2 NHSL1 NKIRAS2 NLK NLRP1 NLRP8 NLRP9 NMD3 NME7 NOSTRIN NOTCH2 NOTO NPAS3 NPC1 NPNT NPTX2 NR3C1 NR3C2 NR4A1 NRDC NRG3 NRSN1 NRXN1 NUBP1 NUDT11 NUDT2 NUDT6 NUP153 NUP35 OCLN OMA1 OOEP OOSP1 OPA1 OR4S1 ORC2 ORC5 ORMDL2 OSBPL1A P2RX1 PADI6 PAIP1 PALB2 PALM2AKAP2 PANX1 PAPOLG PAQR7 PARP12 PATJ PATL2 PAXIP1 PCGF5 PCMTD1 PDE3A PDE6C PDE8A PDE8B PDHA1 PDIA4 PDSS1 PEX2 PEX5L PFN2 PGM2L1 PHACTR3 PHC3 PHF21A PHKA2 PHTF2 PHYHIPL PIK3R1 PILRA PIWIL3 PKLR PKNOX1 PLCH1 PLCL2 PLEKHA1 PLEKHA3 PLEKHB2 PLEKHF2 PLEKHG1 PNLDC1 POLI PPARGC1A PPFIA1 PPFIBP1 PPP1R12C PPP4R4 PRDM13 PRDM2 PRELID2 PRELID3A PRICKLE1 PRIMPOL PRKAA2 PRKACB PRKCH PRPF18 PRPS2 PRRC1 PSPH PTAR1 PTPN3 PTPRD PTPRG PTPRJ PTRHD1 PVRIG QSER1 RAB1A RAB21 RAB27B RAB30 RAB3C RAB6A RABEP1 RABGAP1 RABGAP1L RABGEF1 RAD17 RAD18 RAD51C RAI14 RALA RALB RANBP9 RAP1A RAP2C RAPGEF4 RARS2 RASA1 RB1 RBFOX2 RBL2 RBM46 RBM6 RBMS1 RCAN3 REL REV1 RFC5 RFK RFX5 RFX7 RGS10 RGS16 RHOQ RIC3 RIMS2 RIOK1 RIOK3 RIOX2 RIT1 RNF144B RNF148 RNF17 RNF38 ROBO1 RPAP1 RPL7L1 RPS21 RRAGD RRAS2 RSU1 RTKN2 RYK RYR3 S100PBP SACK1D SAMD8 SAXO1 SBDS SCAF8 SCFD1 SCN8A SCRG1 SELENOP SEPSECS SERINC3 SERINC5 SERP1 SESN2 SESN3 SGMS2 SHCBP1 SHISAL2B SHOX2 SIN3A SIPA1L2 SIX1 SKP2 SLC12A1 SLC16A11 SLC19A2 SLC25A13 SLC25A15 SLC25A16 SLC25A21 SLC25A31 SLC2A4 SLC30A9 SLC35D1 SLC44A5 SLC47A1 SLC4A1AP SLC4A4 SLC75A1 SLC7A2 SLC7A3 SLC8A1 SMC1B SMC4 SNRK SNX14 SNX16 SNX25 SNX9 SOHLH2 SORL1 SORT1 SOS1 SOX30 SPATA22 SPG21 SPRYD7 SPTBN1 SREK1IP1 SRGAP1 SRPK1 SRPX SSH2 SSX2IP STAR STAT3 STK3 STK39 STMP1 STRIP1 STX18 SUN5 SUPT16H SUPT7L SUV39H2 SVIL SYCP3 SYNE1 SYNJ2BP SYTL2 SYTL3 TACC3 TADA1 TADA2B TAF1D TANK TAOK1 TASOR TAX1BP1 TBCE TBCK TBL1XR1 TCP1 TCTN1 TDRD1 TDRD7 TECTB TET2 TET3 TEX9 TFAP2B TFB1M THOC1 THSD7A TIMP3 TIPARP TM6SF1 TM7SF3 TMCC3 TMED8 TMEM131L TMEM140 TMEM178A TMEM196 TMEM233 TMEM50B TMOD2 TMTC2 TMTC4 TNFRSF10A TOP2B TOR2A TP53INP1 TP63 TPP2 TRAPPC9 TRAT1 TRIM37 TRIM59 TRIM6 TRNT1 TRO TSC22D2 TSPAN5 TSPAN7 TSTD2 TTC16 TTC19 TTC28 TTK TTLL9 TUB TUBE1 TUFT1 TXNDC5 UBAP1 UBASH3B UBN1 UHRF1 UHRF2 UNC119 UNC13C USP13 USP25 USP28 USP31 USP36 USP46 USP6NL UTP14A VANGL1 VEZF1 VGLL4 VLDLR VPS26B VPS8 WASF3 WASL WDR19 WDR20 WDR31 WDR41 WDR55 WDR76 WDSUB1 WEE2 WIF1 WLS WNK1 WNT5A XKRX XPR1 YBX2 YPEL5 ZAR1 ZBTB38 ZBTB43 ZC2HC1A ZCCHC3 ZCWPW1 ZDHHC13 ZFP36L1 ZFYVE1 ZIM2 ZMYM5 ZNF143 ZNF2 ZNF215 ZNF235 ZNF280D ZNF415 ZNF462 ZNF621 ZNF652 ZNF706 ZNF750 ZNRF2 ZP2 ZP4 ZRANB3 ZSCAN26 ZSCAN29 ZSCAN31

Column: 12864_2014_6433_MOESM4_ESM.xls-Up-regulated-Unnamed_1
Genes (749): AARS1 AARSD1 ABCD4 ABHD1 ACAT1 ACAT2 ACOT8 ACY1 AGPAT5 AHCYL1 AIMP1 AKAP8 AKIRIN1 ALYREF AMIGO2 AMT ANGPTL1 ANKFY1 ANKRD54 AOAH APC2 APEX1 APPBP2 AQP11 ARFGAP3 ARGFX ASAP2 ATAD3A ATF3 ATF4 ATG4D ATOSB ATP1B3 ATP23 ATP5F1A ATP5F1B ATP5F1E ATP5MC1 ATP5MC2 ATP5MF ATP5MG ATP6V1A ATP6V1C2 ATP6V1D ATP6V1E1 ATXN7L3 ATXN7L3B AURKAIP1 B3GAT2 B3GNT2 BABAM1 BAD BAG5 BCKDHA BCO2 BICDL2 BLOC1S2 BLVRB BOLA1 BRD2 BSG BTG1 BTN2A1 BZW1 BZW2 CAD CAMK2N2 CAND2 CAP1 CAPRIN1 CASP3 CBR4 CCDC30 CCDC59 CCDC68 CCDC78 CCN2 CCNC CCNE1 CCNL1 CCT3 CCT4 CCT6A CDC37 CDH1 CDK9 CEBPD CEP95 CEPT1 CFB CHD1L CHD2 CIAO2A CKMT1B CLCN2 CLDN6 CLIC3 CLK1 CLTA CNOT9 COA8 COMMD1 COPS5 CORO2A COTL1 COX20 COX4I1 COX5A COX6B1 COX7A2 COX8A COXFA4 CPSF4 CRYZ CSNK1A1 CTBP1 CTSH CUL2 CWC25 CYC1 CYFIP1 CYTH2 DAP3 DAPP1 DAZAP2 DBF4 DDB2 DDOST DDX18 DDX27 DDX39B DDX47 DDX55 DESI2 DHPS DHRS11 DHX9 DIABLO DIMT1 DMAC2 DNAAF2 DNAI2 DNAJC2 DND1 DPPA2 DPYSL2 DUOXA2 DUSP1 EEF1A1 EEF1B2 EEF1D EEF1G EEF2 EEF2KMT EI24 EIF1AX EIF2B1 EIF2B5 EIF2S1 EIF2S2 EIF3D EIF3F EIF3G EIF3H EIF3I EIF3K EIF4E2 EIF5 EIF5A EIF6 ELAPOR1 ELL2 ELOB ELOVL6 EMC6 EMG1 EML5 ERCC1 ERCC8 ETFB ETFBKMT ETNPPL EVL EXOC3 F11R FAF2 FAM204A FAM20B FAM78A FANCI FAU FBL FBXO42 FBXO47 FBXW12 FBXW4 FGFR4 FKBP3 FOLR1 FOXE3 G3BP1 GABARAPL1 GALM GALT GART GAS1 GATA6 GBA1 GBA2 GGCX GLB1 GLB1L GLIPR1 GLIPR2 GLIS1 GLS2 GLT8D1 GM2A GNAT1 GNL3L GNMT GOLGA5 GOLT1A GPATCH4 GPCPD1 GPD1L GPI GPKOW GPLD1 GPN1 GPNMB GPR151 GPRC5C GRAMD1A GRB2 GTF2H1 GZF1 H2AZ1 H2BC21 H2BC5 H3-3A HAT1 HAX1 HCN2 HDAC1 HEATR5A HEBP1 HEXIM1 HIPK3 HMGCR HNRNPA1 HNRNPA1L2 HNRNPAB HNRNPH1 HNRNPK HSD17B11 HSPA8 HSPA9 HSPB1 HSPD1 HUWE1 IDH3B IDI1 IER2 IGF2BP1 IGSF10 IL17D IL18 IL27 IL2RG IMP4 INTS8 IPO7 IRF3 ITM2B JRK JUP KARS1 KAT2B KAT5 KATNAL2 KCTD1 KCTD19 KCTD20 KDM2A KDM5B KDM6A KIAA1217 KIF20A KLF10 KLF17 KLF4 KLHL35 KPNA3 KRI1 KRR1 LAMA5 LAMB1 LARP4 LCLAT1 LGALS7 LIX1 LONP1 LPCAT3 LRATD2 LRFN4 LRRC30 LUC7L LYPLA1 MAGED1 MAMLD1 MANF MAP3K1 MAP3K12 MAP3K15 MAP6D1 MAP7D2 MAP7D3 MAPK1IP1L MARCKS MARCKSL1 MARVELD1 MASP2 MBTPS1 MCC MEAF6 METTL23 MIX23 MOB3B MOG MPI MPZL2 MRPL11 MRPL16 MRPL17 MRPL21 MRPL22 MRPL24 MRPL55 MRPL9 MRPS14 MRPS15 MRPS17 MRPS33 MRS2 MRTO4 MS4A8 MSH6 MSL1 MTA2 MTHFD1L MTMR7 MTSS1 MTX1 MYL6 MYO19 NAALAD2 NANOG NANOS1 NAP1L1 NDRG1 NDUFA13 NDUFA5 NDUFA6 NDUFA9 NDUFB10 NDUFB8 NDUFB9 NDUFS5 NDUFV1 NDUFV3 NEK6 NELFE NEXN NFATC3 NFS1 NFYA NGRN NHP2 NHSL3 NIPA2 NLRP12 NME1 NMNAT1 NOA1 NOL11 NOL7 NOL9 NOLC1 NONO NOP16 NOP53 NOP56 NOP58 NOS3 NPC2 NR2C2AP NSFL1C NUDC NUP210L OGN OSTC OTUB1 OVOL2 PA2G4 PAFAH1B1 PAK1IP1 PARD3 PCP2 PDE6A PDGFRA PDHB PDZD9 PDZK1 PEX10 PEX19 PFKFB4 PGAM1 PGPEP1L PGR PHB1 PHF5A PHKG1 PHOSPHO1 PHYKPL PIAS3 PIGW PIH1D1 PLAC8 PLK4 PLPBP PLPP3 PNP POFUT2 POLE4 POLR1F POLR2B POLR2F POLR2K POLR3F POLR3GL POU5F1 PPAT PPIA PPIL1 PPIL3 PPM1K PPP1CA PPP2R5D PRDM14 PREB PRELID1 PRKCG PRNP PRRC2C PSMA1 PSMA7 PSMB3 PSMB4 PSMB5 PSMB6 PSMB7 PSMC2 PSMC3 PSMC5 PSMD2 PSMD3 PSMD7 PSME1 PTGES3 PUF60 PUM1 PUS3 PUS7 PUSL1 QRSL1 RAB20 RAB26 RAB34 RACK1 RAD54L RAD9A RAN RANGAP1 RBBP6 RBM10 RBM14 RBM4 RBM47 RBMS2 RBMX RCSD1 RECQL REEP3 REEP5 RELL1 REST RETSAT RIIAD1 RMND1 RND3 RNF168 RNF181 ROCK2 RP9 RPA2 RPGRIP1 RPL10 RPL10A RPL11 RPL13 RPL13A RPL14 RPL15 RPL17 RPL18 RPL18A RPL19 RPL22 RPL22L1 RPL23 RPL24 RPL26 RPL27 RPL27A RPL28 RPL29 RPL3 RPL30 RPL31 RPL32 RPL34 RPL35 RPL36 RPL36A RPL37 RPL37A RPL38 RPL4 RPL5 RPL6 RPL8 RPL9 RPLP0 RPLP1 RPN1 RPN2 RPS10 RPS11 RPS12 RPS13 RPS14 RPS15 RPS15A RPS16 RPS17 RPS18 RPS19 RPS2 RPS20 RPS23 RPS24 RPS26 RPS27 RPS27A RPS28 RPS29 RPS3 RPS3A RPS4X RPS5 RPS6 RPS7 RPS8 RPS9 RPSA RSPH9 RUBCNL RWDD1 SASH1 SCAF11 SCAMP3 SCO1 SDC4 SDF2 SDHB SEC24C SELENOS SENP2 SENP5 SEPHS1 SEPHS2 SERINC4 SETD2 SF3B3 SF3B5 SFPQ SFXN1 SGK1 SIGMAR1 SIRAL1 SLA2 SLC23A1 SLC24A5 SLC25A3 SLC25A37 SLC28A2 SLC2A3 SLC30A2 SLC31A1 SLC35E1 SLC5A10 SLC5A12 SLC5A6 SLC7A6OS SLC9A6 SLCO1A2 SMARCC2 SMARCD2 SNRNP200 SNRNP25 SNRPB SNRPD2 SNTA1 SNU13 SNX1 SNX17 SNX22 SNX5 SPARC SPATA7 SPC24 SPPL2B SRD5A1 SRRM2 SRSF1 SRSF3 SRSF5 SSB SSBP1 SSR2 SSR4 STARD7 STARD9 SULT1C4 SUPT4H1 SURF1 SYN1 SYNE1 SYVN1 TACSTD2 TAF11 TAF5 TAF8 TAF9 TASOR2 TAX1BP3 TBC1D4 TCF19 TERF2IP TFAM TFAP2C TFDP2 TFRC TGFBI THOC1 TIMM50 TIPE1 TKT TLCD1 TLNRD1 TMA7 TMBIM6 TMCO6 TMED1 TMED2 TMED6 TMEM126A TMEM150A TMEM170A TMEM179B TMSB10 TMUB2 TNFRSF13B TNPO3 TOMM20 TPM3 TPM4 TPT1 TRA2B TRIML2 TRMT10C TTI2 TUBA1C TUBB2B TUFM TUT7 TXN2 TXNDC17 TXNRD1 TYW3 U2AF1 UBA52 UBE2C UBE2L3 UCK2 UFC1 UQCR10 UQCR11 UQCRC1 UQCRC2 USP12 UTP11 VAMP8 VCP VMA22 VMP1 VPS28 VTI1B VWA5B2 WBP2 WDR24 WDR38 WDR43 WDR6 WDR77 WDR82 WHAMM WWTR1 XPC XPO4 XPO5 YIPF3 YTHDF2 YY1 ZBTB35 ZCCHC17 ZFAND2B ZNF146 ZNF208 ZNF266 ZNF273 ZNF3 ZNF394 ZNF410 ZNF461 ZNF576 ZNF79 ZNRF1

Column: 12864_2014_6433_MOESM7_ESM.xls-DEG_16-cell_vs_Early_Morula-Unnamed_1
Caption: pluripotency are active long before the formation of the inner cell mass (Additional file **7**)  Additional file 7: Table S7: Differentially expressed genes between the 16-cell embryos and early morulae. Spreadsheet 1: all differentially expressed genes; Spreadsheet 2: genes down-regulated; Spreadsheet 3: genes up-regulated; Spreadsheet 4: GO analysis output of down-regulated genes; Spreadsheet 5: GO analysis output of up-regulated genes. (XLS 188 KB)
Genes (286): ABI3BP ACSL3 AGMAT AKAP5 ANGPTL1 ANKFY1 ANP32A ANXA6 AP1S3 APPL2 ARGFX ARHGEF12 ARID5B ARL10 ASRGL1 ATAD1 ATF6 ATP6V1B1 BBOX1 BBS7 BOLA1 BTBD10 BZW2 CAD CAP1 CBFA2T3 CCDC150 CCDC191 CD302 CD59 CDH23 CEBPG CECR2 CEP95 CERT1 CHMP1B CHSY1 CLDND1 CNDP1 CNN3 COPZ1 COQ10B CRCP CSRNP1 CTNS CUL4B CYBRD1 DAB2 DBX1 DCAF4 DDX18 DDX47 DENND1C DENND4C DESI2 DIP2B DKK3 DLGAP5 DNAAF2 DNM1L DNMT3A DOCK1 DTNB DUOXA2 DUT ECD EEF1G EFR3A EGR1 EIF2S3 EIF3B EIF4A2 EIF4E2 EME1 ENO1 ETFA ETNK2 EZR FAM107B FAM149B1 FAM184B FAM8A1 FAR2 FARSB FBXO11 FGF1 FGR FKBP14 FLT1 FLYWCH1 FOXN3 GABBR2 GAS2 GATA2 GATA3 GGTA1 GINS2 GLCE GLS GLS2 GNPNAT1 GOLPH3L GPD1L GPR137B GPR65 GRTP1 GSN H2AC6 H3-3A HBEGF HCFC2 HDAC4 HIVEP2 HNRNPA3 HSBP1L1 HTR3E IPO7 IRAG1 ITGB1BP1 ITM2B ITSN1 JUP KCTD8 KDELR2 KDELR3 KDM1B KDM4A KIAA0319 KIAA1191 KIAA2013 KIT KLHDC3 KRT222 LIFR LMAN1 LSM11 LUZP2 LYSMD4 MAFG MAGI1 MAP3K4 MAP4 MARK2 MB21D2 MEP1B MFF MIA3 MLLT11 MMP12 MRPL4 MRPL9 MSX2 MTIF3 MTMR14 MTO1 MTOR MYADM MYH15 MYH9 MYO5B NANOG NASP NCOA3 NDRG4 NEXN NFKB1 NKIRAS1 NME7 NOX4 NPHP3 NR2E1 NSUN7 NUP153 OCLN ODC1 P2RY13 PANX1 PDE4D PEX5L PFDN1 PHLPP1 PHOSPHO1 PILRA PIP4K2A PKD1L3 PLEKHA1 PLEKHG7 PLPBP PLTP PMP22 PNLDC1 PNRC2 POLE4 POLR2G PRR7 PRRC1 PRUNE2 PSMD3 PSMD9 PTPN22 PTPRG PYROXD1 QRSL1 RAB20 RAB6B RABGAP1 RAD51C RALA RALB RECQL REV1 RFC5 RHOA ROCK2 RPL28 RPL37A RPL6 RPL7L1 RPS15 RPS17 RPS18 RPS5 RPS7 RTF1 SALL4 SDCCAG8 SEPHS1 SERINC3 SERPINA5 SETDB1 SF3B5 SGTB SLC16A4 SLC24A5 SLC25A51 SLC35D1 SLC6A4 SLC7A2 SLC7A6 SLITRK5 SMAD9 SMARCC2 SNRPA1 SNRPD2 SNRPG SOSTDC1 SPAG5 SPON1 SPPL2B SREBF1 SRP68 SS18L2 ST3GAL6 SUV39H2 TAF15 TAOK3 TASOR2 TCHP TEX11 TEX9 TIMM13 TMA7 TMEM17 TMEM220 TMOD1 TOB2 TOMM20L TPM2 TPP2 TTC19 TTN TUBA1A TUBA1C TXNIP UBASH3B USP4 USP6NL VAMP8 VGLL4 WDR77 WHAMM WIPI2 WSB2 ZFAND2B ZNF407 ZNF543

Column: 12864_2014_6433_MOESM7_ESM.xls-Down-Regulated-Unnamed_1
Genes (214): ABI3BP ACSL3 AGMAT ANGPTL1 ANKFY1 ANP32A ANXA6 AP1S3 APPL2 ARHGEF12 ARID5B ARL10 ASRGL1 ATF6 ATP6V1B1 BBOX1 BBS7 BOLA1 BTBD10 CAP1 CBFA2T3 CCDC150 CCDC191 CD302 CD59 CDH23 CEBPG CECR2 CEP95 CERT1 CHMP1B CNDP1 CNN3 COQ10B CRCP CSRNP1 CTNS CYBRD1 DAB2 DBX1 DCAF4 DENND1C DENND4C DKK3 DLGAP5 DNAAF2 DNM1L DNMT3A DOCK1 DTNB DUT EFR3A EGR1 EIF2S3 EIF4A2 EME1 ENO1 ETFA ETNK2 EZR FAM107B FAM149B1 FAM184B FAM8A1 FAR2 FBXO11 FGF1 FGR FLT1 FLYWCH1 FOXN3 GABBR2 GAS2 GATA2 GATA3 GGTA1 GINS2 GLCE GLS GLS2 GNPNAT1 GOLPH3L GPR137B GPR65 GRTP1 GSN H2AC6 HBEGF HCFC2 HDAC4 HIVEP2 HNRNPA3 HSBP1L1 HTR3E IPO7 IRAG1 ITGB1BP1 ITM2B ITSN1 JUP KCTD8 KDELR2 KDELR3 KDM1B KDM4A KIAA0319 KIAA2013 KIT KRT222 LIFR LMAN1 LSM11 LYSMD4 MAFG MAGI1 MAP3K4 MAP4 MARK2 MFF MIA3 MLLT11 MMP12 MSX2 MTIF3 MTO1 MTOR MYADM MYH15 MYH9 MYO5B NASP NCOA3 NDRG4 NEXN NFKB1 NKIRAS1 NME7 NOX4 NPHP3 NR2E1 NSUN7 NUP153 OCLN ODC1 PANX1 PDE4D PEX5L PHLPP1 PILRA PIP4K2A PKD1L3 PLEKHA1 PLEKHG7 PLTP PNRC2 PRR7 PRRC1 PRUNE2 PSMD3 PTPN22 PTPRG PYROXD1 QRSL1 RAB20 RAB6B RABGAP1 RAD51C RALA RALB RECQL REV1 RFC5 RHOA ROCK2 SDCCAG8 SERINC3 SERPINA5 SETDB1 SGTB SLC16A4 SLC24A5 SLC25A51 SLC35D1 SLC6A4 SLITRK5 SMAD9 SMARCC2 SOSTDC1 SPON1 SPPL2B SREBF1 ST3GAL6 SUV39H2 TAF15 TAOK3 TASOR2 TEX9 TMEM17 TMEM220 TMOD1 TOB2 TOMM20L TPP2 TTC19 TTN TUBA1A TUBA1C UBASH3B USP6NL VGLL4 WHAMM WIPI2 WSB2 ZFAND2B

Column: 12864_2014_6433_MOESM7_ESM.xls-Up-Regulated-Unnamed_1
Genes (72): AKAP5 ARGFX ATAD1 BZW2 CAD CHSY1 CLDND1 COPZ1 CUL4B DDX18 DDX47 DESI2 DIP2B DUOXA2 ECD EEF1G EIF3B EIF4E2 FARSB FKBP14 GPD1L H3-3A KIAA1191 KLHDC3 LUZP2 MB21D2 MEP1B MRPL4 MRPL9 MTMR14 NANOG P2RY13 PFDN1 PHOSPHO1 PLPBP PMP22 PNLDC1 POLE4 POLR2G PSMD9 RPL28 RPL37A RPL6 RPL7L1 RPS15 RPS17 RPS18 RPS5 RPS7 RTF1 SALL4 SEPHS1 SF3B5 SLC7A2 SLC7A6 SNRPA1 SNRPD2 SNRPG SPAG5 SRP68 SS18L2 TCHP TEX11 TIMM13 TMA7 TPM2 TXNIP USP4 VAMP8 WDR77 ZNF407 ZNF543

Column: 12864_2014_6433_MOESM9_ESM.xls-DEG_8-_vs_16-cells-Unnamed_1
Caption: 16-cell embryos, as well as the early and compact morulae (Figure 1D). Specifically, only **9**  Additional file 9: Table S9: Differentially expressed genes between the 8- and 16-cell embryos. Spreadsheet 1: all differentially expressed genes; Spreadsheet 2: genes down-regulated; Spreadsheet 3: genes up-regulated; Spreadsheet 4: GO analysis output of down-regulated genes; Spreadsheet 5: GO analysis output of up-regulated genes. (XLS 136 KB)
Genes (169): ACSL3 ADAM10 AK3 AMT ANGEL2 APPL2 ASRGL1 ATF4 ATRX B2M BABAM1 BBOX1 BOLA1 C1GALT1C1 CAD CAMK2N2 CCAR1 CCDC191 CCT3 CD302 CDH23 CDH26 CDK5R1 CERS5 CETN3 CFB CMIP COPB2 CPOX CTBP1 DCAF1 DDB2 DDX39B DDX47 DEK DHODH DHPS DLGAP5 DNM1L DNMT3A DTNB DUOXA2 EEF1G EIF2B5 ELF2 ELOVL5 ETFA EZR FBL FBXO11 FLII FMR1 FPGT GGTA1 GK GNAT2 GNPDA2 GNPTAB GRIP1 GSN GSR GTF2A1L H2BC5 HCFC1 HMBOX1 HMGN1 HSP90B1 HTATIP2 IBTK IGFBP7 INA IPO7 IRF2BP1 IRF2BP2 ITM2B KCTD8 KDELR3 KGD4 KIAA1191 KRT222 LOXL3 LPCAT3 LRRC42 MASP2 MCFD2 MED27 METTL5 MPC1 MTAP MYADM MYH9 NDFIP2 NPC1 PDCD4 PFKFB4 PGRMC2 PIK3C2A PKP2 PLEKHG7 PNRC2 PPIC PPP1R35 PRPF31 PRRC1 PSMD9 QRSL1 RAD54L RBM4 RELL1 REST RFC4 RFXANK RHOBTB3 RIMKLB RNF17 ROBO3 RPL13 RPL18A RPL26 RPL28 RPL35 RPL6 RPL7L1 RPLP0 RPS15 RPS19 RPS2 RPS28 RPS3 RPSA SCAMP3 SDHB SLC20A1 SLC24A5 SLC39A8 SLC5A12 SLC71A1 SLF1 SLMAP SMAD9 SNX18 SOWAHB SPC24 SPIC ST3GAL6 STK3 STXBP1 SUV39H2 SYNE1 TASOR TBX3 TENT5C TEX9 THUMPD3 TIMM50 TJP2 TMEM165 TMEM41B TNFAIP8 TPP2 VPS50 VPS54 WDR24 WDR6 WDR76 WDR83 WEE2 WRAP53 ZDHHC21

Column: 12864_2014_6433_MOESM9_ESM.xls-Down-Regulated-Unnamed_1
Genes (62): AMT ATF4 BABAM1 CAD CAMK2N2 CCT3 CDK5R1 CERS5 CFB DCAF1 DDB2 DDX39B DDX47 DHODH DHPS DUOXA2 EEF1G EIF2B5 FBL GK H2BC5 HCFC1 HMBOX1 IRF2BP1 KIAA1191 LPCAT3 LRRC42 MED27 PFKFB4 PPP1R35 PRPF31 PSMD9 RAD54L RBM4 RFXANK RPL13 RPL18A RPL26 RPL28 RPL35 RPL6 RPL7L1 RPLP0 RPS15 RPS19 RPS2 RPS28 RPS3 RPSA SCAMP3 SDHB SLC5A12 SPC24 SYNE1 TENT5C TIMM50 WDR24 WDR6 WDR76 WDR83 WEE2 WRAP53

Column: 12864_2014_6433_MOESM9_ESM.xls-Up-Regulated-Unnamed_1
Genes (107): ACSL3 ADAM10 AK3 ANGEL2 APPL2 ASRGL1 ATRX B2M BBOX1 BOLA1 C1GALT1C1 CCAR1 CCDC191 CD302 CDH23 CDH26 CETN3 CMIP COPB2 CPOX CTBP1 DEK DLGAP5 DNM1L DNMT3A DTNB ELF2 ELOVL5 ETFA EZR FBXO11 FLII FMR1 FPGT GGTA1 GNAT2 GNPDA2 GNPTAB GRIP1 GSN GSR GTF2A1L HMGN1 HSP90B1 HTATIP2 IBTK IGFBP7 INA IPO7 IRF2BP2 ITM2B KCTD8 KDELR3 KGD4 KRT222 LOXL3 MASP2 MCFD2 METTL5 MPC1 MTAP MYADM MYH9 NDFIP2 NPC1 PDCD4 PGRMC2 PIK3C2A PKP2 PLEKHG7 PNRC2 PPIC PRRC1 QRSL1 RELL1 REST RFC4 RHOBTB3 RIMKLB RNF17 ROBO3 SLC20A1 SLC24A5 SLC39A8 SLC71A1 SLF1 SLMAP SMAD9 SNX18 SOWAHB SPIC ST3GAL6 STK3 STXBP1 SUV39H2 TASOR TBX3 TEX9 THUMPD3 TJP2 TMEM165 TMEM41B TNFAIP8 TPP2 VPS50 VPS54 ZDHHC21
